Paper: PMC7931909
Source: Rummagene, which extracts columns of genes from supplementary tables. Genes are given as human symbols even where the study used another organism, and not in the table's order.

Column: Table_4.xlsx-ST4-Supplementary_Table_4_Lookup_of_459_SNVs_significantly_associated_with_resting_HR_in_GWASs_for_CAD_IS_and_AF
Caption: genome-wide significant variants for resting HR, which we weighted by their corresponding effect sizes (**Supplementary Table 4**)  Click here for additional data file
Genes (319): ABCC1, ABO, ACHE, ACIN1, ACOT11, ACP7, ACTL6B, ACTN2, ACTN4, ACVR2A, ADCK1, ADCY3, ADGRL2, ADGRL4, AJUBA, AKAP10, AKT2, ALG10B, ALKAL2, ANAPC7, ANKRD1, APOE, APOH, ARHGAP10, ARHGAP32, ARHGEF40, AS3MT, ASB3, ASTL, ATXN2, B3GNT7, BAHCC1, BCAR3, BCAT1, BCL2L11, BNIP1, BPI, CACNA1C, CACNA1D, CACNB2, CADM2, CALCRL, CASP7, CASZ1, CCDC13, CCDC141, CD101, CD34, CDH11, CDH16, CDH19, CDH2, CDH6, CDKN1A, CEP120, CHD8, CHRM2, CLIC5, CLIP4, CLMP, CMYA5, CNTN3, CNTN5, COBLL1, CPEB4, CPNE5, CRAMP1, CSMD1, CTAGE1, CXADR, CXXC4, DAG1, DBH, DEFB136, DGLUCY, DHRS2, DLC1, DNAJC13, DSP, DTL, ECE2, ENO3, EPAS1, ERBB4, ESRRG, ETV1, FADS2, FAF1, FARP1, FBRS, FDFT1, FGFR2, FHOD1, FHOD3, FILIP1, FITM2, FLT3, FNDC3B, FOXN3, FOXO1, FRMD4B, FTO, FUT2, GAB1, GANAB, GAPVD1, GAREM1, GCKR, GJA1, GLIS1, GNAI3, GNAS, GPR139, GPX6, HCN4, HLA-DRB5, HMGA2, HNRNPD, HSD17B12, HSD17B6, HSF2, HTR4, ICMT, ID2, IGF1, IL20RB, IL25, INPP1, ISL1, ITGA9, JAZF1, JCAD, KANK2, KCNB1, KCNH2, KCNJ5, KCNMA1, KDM4B, KHNYN, KIAA1755, KIF1B, KLHL42, LAMB1, LCORL, LEKR1, LEMD2, LMOD1, LMX1B, LRIG1, LYZL1, MAP2K4, MAP3K20, MDM4, MECOM, MED13L, MED8, MEIS1, MEOX2, MET, METTL14, METTL15, MGAT5, MICAL2, MITF, MIX23, MKLN1, MLIP, MLLT6, MLXIPL, MN1, MOSMO, MSH6, MUC12, MXRA7, MYH11, MYH6, MYH7, MYH7B, MYL12A, MYPN, MYT1, NAB1, NALF1, NARS2, NAT16, NCAM1, NEO1, NGDN, NID2, NKX2-2, NKX2-5, NMNAT2, NPAS2, NR3C1, NR3C2, NREP, NRG2, NUP205, NYNRIN, PALLD, PARP11, PAX2, PDE3A, PDE8B, PDXDC1, PEX5L, PGM2L1, PHF19, PKD1, PKD2L1, PKHD1, PLEC, PLVAP, PMP22, POC5, PPARGC1A, PPFIA2, PPIL1, PPP4R2, PREP, PRIMA1, PRKAG2, PROX1, PRRC2B, PTPRD, RAB40C, RASSF3, RBBP5, RBFOX1, RBL2, RBM20, RFT1, RFX4, RGS17, RGS6, RNF123, RNF220, RYR2, SATB1, SCGN, SCN10A, SCN5A, SDK2, SESTD1, SGIP1, SH3PXD2A, SIMC1, SLC27A6, SLC2A1, SLC7A8, SMARCAD1, SOX11, SPAAR, SPATS2L, SPEG, SPIRE1, SPMIP2, SPON1, SREBF1, SRL, SSBP2, SSBP3, SSPN, STK11, SUN2, SYNM, SYNPO2L, SYT10, TANC1, TANC2, TBC1D21, TBX20, TCF21, TCF4, TCF7L2, TEKT3, TEKT5, TET1, TFAP4, TFEB, TGM2, THAP8, THRB, TINAG, TK2, TLE4, TM6SF1, TMEM131L, TMEM161B, TMEM26, TNNI3K, TP53I11, TPPP3, TRHR, TRIB1, TRIM63, TRPM4, TTN, TUBA1C, TVP23C-CDRT4, UBE2E2, UNC13D, USP3, USP6NL, VSNL1, WDHD1, WDR20, WFS1, WNT3, WNT8A, WT1, YAP1, ZAN, ZBTB37, ZBTB38, ZC3H4, ZFPM2, ZHX3, ZNF804A
